Paper: PMC8488674 (part 1 of 4)
Source: Rummagene, which extracts columns of genes from supplementary tables. Genes are given as human symbols even where the study used another organism, and not in the table's order.

Column: pnas.2106770118.sd02.xlsx-Senior-Loken_syndrome-Number_of_enriched_lists_8
Genes (1419): AASDH, AASS, ABCA8, ACTB, ACTC1, ACTG1, ACTN1, ACTR10, ACTR1A, ACTR1B, ACTR3B, ACYP1, ADAM22, ADCY6, ADGB, ADH1B, ADPRH, ADRA2A, ADRB1, AGBL2, AGBL3, AGBL5, AGTPBP1, AHCY, AHI1, AK1, AK5, AK7, AK8, AK9, AKAP14, AKAP9, AKNA, AKR1B1, ALB, ALG6, ALKBH7, ALMS1, ANAPC10, ANK2, ANK3, ANKAR, ANKEF1, ANKHD1, ANKIB1, ANKMY1, ANKRD16, ANKRD26, ANKRD42, ANKRD45, ANKRD53, ANKRD60, ANKRD66, ANKRD9, ANXA1, ANXA2, AP4S1, APAF1, ARFGAP2, ARFGAP3, ARHGAP27, ARID2, ARL11, ARL13B, ARL14EP, ARL2, ARL2BP, ARL3, ARL6, ARMC12, ARMC2, ARMC3, ARMC9, ARMH1, ARMH4, ARPC1B, ASPM, ASXL2, ATP2C2, ATP8A2, ATP9B, ATXN7L1, AURKA, AXDND1, AZIN2, B3GNT5, B4GALT3, B9D1, B9D2, BAG2, BANP, BBOF1, BBS1, BBS12, BBS2, BBS4, BBS5, BBS7, BBS9, BCAS3, BDH1, BEND5, BICD1, BICD2, BICDL2, BMAL1, BORA, BRWD1, BSPRY, BTBD17, BTBD8, BTF3, BTG3, BTRC, C10orf53, C10orf67, C10orf88, C11orf16, C11orf65, C16orf46, C18orf54, C19orf44, C21orf58, C21orf91, C22orf15, C22orf23, C2CD3, C2orf42, C3, C4orf46, C6orf118, C6orf120, C7orf57, C8orf34, CABCOCO1, CABLES2, CALM1, CALM2, CALML3, CAPRIN2, CAPS2, CAPSL, CARF, CARNMT1, CASZ1, CATIP, CAV1, CBARP, CBY1, CC2D2A, CCDC102A, CCDC110, CCDC112, CCDC121, CCDC127, CCDC13, CCDC138, CCDC14, CCDC142, CCDC146, CCDC148, CCDC15, CCDC150, CCDC157, CCDC158, CCDC160, CCDC166, CCDC169, CCDC17, CCDC170, CCDC171, CCDC175, CCDC177, CCDC18, CCDC180, CCDC181, CCDC184, CCDC191, CCDC24, CCDC27, CCDC30, CCDC33, CCDC34, CCDC39, CCDC40, CCDC57, CCDC60, CCDC61, CCDC63, CCDC66, CCDC74A, CCDC77, CCDC78, CCDC81, CCDC89, CCDC92, CCHCR1, CCNA1, CCNA2, CCNB1, CCNB2, CCNO, CCP110, CCSAP, CCT4, CD247, CD3G, CDADC1, CDC14A, CDC20B, CDC25A, CDC50B, CDHR4, CDK20, CDK3, CDK5RAP2, CDK7, CDKAL1, CDKL2, CDKL4, CDKL5, CDKN1A, CEACAM19, CELF5, CENPE, CENPF, CEP104, CEP112, CEP120, CEP126, CEP128, CEP131, CEP135, CEP15, CEP152, CEP162, CEP164, CEP170, CEP19, CEP192, CEP20, CEP250, CEP290, CEP295, CEP350, CEP41, CEP43, CEP44, CEP55, CEP57, CEP57L1, CEP63, CEP68, CEP70, CEP72, CEP76, CEP78, CEP83, CEP85, CEP85L, CEP89, CEP95, CEP97, CERKL, CES1, CETN2, CETN3, CFAP100, CFAP107, CFAP119, CFAP126, CFAP141, CFAP157, CFAP161, CFAP184, CFAP20, CFAP206, CFAP210, CFAP221, CFAP251, CFAP263, CFAP276, CFAP298, CFAP300, CFAP36, CFAP410, CFAP418, CFAP43, CFAP44, CFAP45, CFAP46, CFAP47, CFAP52, CFAP53, CFAP57, CFAP58, CFAP61, CFAP65, CFAP68, CFAP69, CFAP70, CFAP73, CFAP74, CFAP77, CFAP91, CFAP95, CFAP96, CFAP97, CFAP97D1, CFC1B, CHAC2, CHCHD6, CHEK1, CHFR, CHL1, CHMP5, CHST8, CHTOP, CIBAR2, CIDEC, CIMAP1A, CIMAP2, CIMAP3, CIMIP1, CIMIP2B, CIMIP2C, CIMIP4, CIMIP5, CIMIP6, CIRBP, CISD1, CISD2, CKAP2, CKAP2L, CKAP5, CKB, CLASP1, CLBA1, CLHC1, CLIC3, CLINT1, CLIP1, CLMP, CLXN, CMYA5, CNNM2, CNTLN, CNTRL, CNTROB, COG6, COIL, COMMD1, COPS5, COXFA4, CPAP, CPEB1, CPEB3, CPLANE1, CRISP2, CRMP1, CROCC, CRYAB, CRYZL1, CSNK1A1, CSNK1D, CSNK1E, CSNK1G1, CSPP1, CTDSPL2, CTTN, CYB5D1, CYCS, CYLD, CYP2J2, DAGLA, DAPK3, DAW1, DBF4B, DBN1, DCAF10, DCAF17, DCDC2, DCDC2B, DCHS1, DCTN1, DCTN2, DCTN3, DCTN4, DCTN5, DCTN6, DDI2, DDX23, DENND1A, DENND5B, DEPDC1B, DEPDC5, DEUP1, DGKD, DGKE, DIABLO, DIAPH2, DIP2A, DIS3L2, DIXDC1, DLEC1, DLGAP4, DNAAF1, DNAAF10, DNAAF11, DNAAF19, DNAAF2, DNAAF3, DNAAF4, DNAAF5, DNAAF6, DNAAF8, DNAAF9, DNAH1, DNAH10, DNAH2, DNAH6, DNAH7, DNAH9, DNAI1, DNAI2, DNAI3, DNAI4, DNAI7, DNAJB13, DNAJB6, DNAJC24, DNAJC27, DNAL1, DNAL4, DNALI1, DNHD1, DOC2A, DOCK7, DOP1A, DORIP1, DPY19L3, DRC1, DRC10, DRC11, DRC12, DRC2, DRC3, DRC4, DRC5, DRC7, DRC8, DRC9, DSG1, DSP, DTX3L, DUSP18, DYDC2, DYNC1H1, DYNC1I2, DYNC1LI1, DYNC1LI2, DYNC2H1, DYNC2I1, DYNC2I2, DYNC2LI1, DYNLL1, DYNLL2, DYNLRB1, DYNLRB2, DYNLT1, DYNLT2B, DYNLT5, DYRK3, DYRK4, DZANK1, DZIP1, DZIP1L, ECE2, EDF1, EDRF1, EEF1A1, EEF1A2, EEF1AKMT2, EEF2, EFCAB10, EFCAB12, EFCAB5, EFCAB6, EFCAB7, EFHB, EFHC1, EFHC2, EID2B, EID3, EIF2AK2, EIF4E3, EIF4ENIF1, EIF5A2, ELMO3, ELOVL2, ELOVL4, ELOVL6, EML6, ENDOV, ENKD1, ENKUR, ENO4, ENOX1, ENY2, EPHX1, ERCC8, ERICH3, ESYT3, EVI5, EXOSC3, EXTL2, FAIM, FAM117B, FAM149A, FAM149B1, FAM161A, FAM161B, FAM169A, FAM174A, FAM177A1, FAM184A, FAM20C, FAM216A, FAM221A, FAM227A, FAM227B, FAM228B, FAM32A, FAM3C, FAM47E, FAM81B, FANK1, FAR1, FARP2, FBF1, FBN1, FBXL13, FBXL2, FBXO15, FBXO16, FBXO36, FBXO43, FBXO6, FBXO8, FBXW10, FBXW11, FBXW9, FDXR, FERRY3, FGD3, FHDC1, FIRRM, FKTN, FLACC1, FLNA, FLNB, FLNC, FMR1, FOXJ1, FOXN4, FOXQ1, FRA10AC1, FRMPD2, FSIP1, FUZ, G2E3, GADD45A, GDAP1L1, GGT6, GIGYF2, GINS3, GIT2, GJB2, GLB1L, GLUD1, GMPPA, GMPR, GOLGA3, GOSR2, GPALPP1, GPATCH1, GPATCH2, GPATCH2L, GPR156, GRK4, GSK3B, GSN, GSTCD, GUCY2F, GZF1, H2BC14, HACD2, HAUS6, HDHD5, HEATR4, HEATR6, HELQ, HEPH, HERC2, HES1, HESX1, HMBOX1, HMMR, HOATZ, HOMER2, HSBP1, HSD17B4, HSP90AA1, HSP90AB1, HSPA1L, HSPA5, HSPA8, HSPA9, HSPD1, HYDIN, HYLS1, ICA1L, ICE2, IFFO1, IFFO2, IFT122, IFT140, IFT172, IFT20, IFT22, IFT25, IFT27, IFT38, IFT43, IFT46, IFT52, IFT54, IFT56, IFT57, IFT70A, IFT74, IFT80, IFT81, IFT88, IFTAP, IL17RD, INCA1, INPP5E, INTS2, INTU, INVS, IQCB1, IQCC, IQCE, IQCH, IQCK, IQUB, IRAK1BP1, IRF4, ITIH5, IVNS1ABP, JHY, JMY, JUP, KANSL1L, KATNAL1, KATNAL2, KATNB1, KATNIP, KBTBD6, KBTBD8, KCNA4, KCNMA1, KCNMB3, KCNRG, KIAA0513, KIAA0586, KIAA0753, KIAA1328, KIAA1549L, KIAA1586, KIF17, KIF19, KIF24, KIF27, KIF2A, KIF3A, KIF3B, KIF6, KIF9, KIFAP3, KIN, KIT, KIZ, KLF2, KLHDC8A, KLHDC9, KLHL6, KLHL7, KPNA5, KRT1, KRT10, KRT13, KRT14, KRT15, KRT16, KRT17, KRT2, KRT35, KRT36, KRT5, KRT6A, KRT73, KRT76, KRT77, KRT78, KRT79, KRT82, L3MBTL1, LARP1B, LCA5, LCA5L, LDHA, LDHB, LDLRAD2, LEKR1, LGALSL, LGMN, LIAT1, LIMA1, LKAAEAR1, LMNA, LMNTD1, LONP2, LOXHD1, LPAR3, LPCAT4, LPIN2, LRGUK, LRIF1, LRP2BP, LRRC18, LRRC23, LRRC27, LRRC28, LRRC34, LRRC36, LRRC43, LRRC45, LRRC46, LRRC49, LRRC56, LRRC61, LRRC63, LRRC69, LRRC71, LRRC72, LRRC73, LRRC8B, LRRC9, LRRCC1, LRRD1, LRRIQ1, LRRIQ4, LRTOMT, LSM11, LUZP1, LY6G5C, LYG1, LYRM7, LZTFL1, LZTS1, MAK, MAMSTR, MAP2, MAP2K7, MAP3K19, MAP4K4, MAP7D3, MAP9, MAPDA, MAPK15, MAPK4, MAPKBP1, MAPRE3, MATCAP2, MCIDAS, MCM4, MDH1B, MED15, MED4, MEIG1, MEIS2, MELK, MEP1B, MEST, METTL15, METTL4, METTL6, MGA, MIB1, MID1IP1, MIIP, MINDY4, MKS1, MNS1, MOK, MORN1, MORN2, MORN3, MORN5, MPHOSPH9, MRPS6, MSRB2, MTAP, MTHFSD, MTMR11, MTNAP1, MTRFR, MTUS2, MXD3, MYB, MYCBP, MYCBPAP, MYH10, MYH9, MYL12B, MYO15A, MYO1C, MYO5A, MYO9A, MYPOP, MZT1, MZT2B, NAA30, NAP1L1, NCS1, NDC80, NDE1, NDEL1, NDUFA12, NDUFA9, NDUFB3, NDUFB6, NDUFS4, NEDD1, NEK1, NEK11, NEK2, NEK4, NEK5, NEK7, NELL2, NEURL4, NFE2L3, NIN, NIPAL1, NIT2, NKAP, NLRC3, NME5, NME6, NME7, NME8, NOG, NOP2, NOXRED1, NPAT, NPHP1, NPHP4, NPHS2, NRDE2, NRG4, NSL1, NSUN4, NSUN7, NUDT9, NUF2, NUP155, OBI1, OCIAD1, ODAD1, ODAD2, ODAD3, ODAD4, ODF2, ODF2L, OFD1, ORC4, ORMDL3, OSBPL10, OSCP1, OTUD6B, PACRG, PACRGL, PAFAH1B1, PAK1, PAK1IP1, PANK2, PAPOLG, PAQR5, PAQR8, PARP12, PAX7, PAXIP1, PCM1, PCNT, PCNX4, PCSK6, PDE4DIP, PDE9A, PDHB, PDS5B, PEX11A, PFKFB3, PFKP, PFN4, PGBD2, PHC1, PHF14, PHLPP2, PHOSPHO2, PHTF1, PIBF1, PIERCE1, PIH1D1, PIH1D2, PIK3C2B, PIP5KL1, PKD2L1, PKM, PKNOX1, PKP1, PLEC, PLEKHA3, PLK1, PLK4, PNMA2, POC1A, POC1B, POC5, POFUT2, POFUT3, POLG2, POMT2, PPIB, PPIL6, PPP1CB, PPP1R35, PPP1R42, PPP2R3C, PPP4R4, PRDM10, PRIMPOL, PRKACA, PRKACB, PRKAR2A, PRKAR2B, PRKG2, PRMT9, PROCA1, PROSER3, PRPF40B, PRR18, PRXL2C, PTPDC1, PTPRN, PURG, PXYLP1, PYCR2, QSER1, RAB11FIP4, RAB28, RAB36, RAB3IP, RAB8A, RABEPK, RABL2A, RABL2B, RALGAPA1, RAP1GAP2, RBAK, RBL2, RBM48, RCBTB2, RFX1, RFX2, RFX3, RFXAP, RGS12, RGS22, RGS9BP, RHPN1, RIBC1, RIBC2, RITA1, RLN3, RNF223, RNF25, RNF32, RNH1, ROPN1L, RP2, RPGRIP1L, RPP30, RPS27A, RSPH1, RSPH10B2, RSPH14, RSPH3, RSPH4A, RSPH9, RTTN, RUVBL1, RUVBL2, RWDD2A, RXFP1, S100A4, SAAL1, SAMD15, SANBR, SASS6, SAXO1, SAXO2, SAXO4, SAXO6, SAYSD1, SCCPDH, SCD, SCLT1, SCRIB, SCYL2, SDCCAG8, SDHAF3, SEC22A, SEC61A2, SEC61G, SEMA4F, SERF2, SERTAD4, SFI1, SFMBT1, SFR1, SGPP2, SGSM1, SHKBP1, SIMC1, SIX2, SIX3, SLAIN1, SLAIN2, SLC16A12, SLC24A3, SLC25A22, SLC26A5, SLC2A10, SLC30A1, SLC38A6, SLC7A7, SLF1, SLX1A, SMAP2, SMC1B, SMC2, SMIM8, SMPX, SMYD4, SNW1, SOCS5, SON, SOX21, SOX7, SP7, SPA17, SPACA9, SPAG1, SPAG16, SPAG17, SPAG5, SPAG6, SPAG8, SPAST, SPATA13, SPATA17, SPATA18, SPATA33, SPATA4, SPATA45, SPATA6, SPATA6L, SPATA7, SPATS1, SPDYA, SPEF1, SPEF2, SPHK1, SPICE1, SPMAP1, SPMAP2L, SPMIP10, SPMIP2, SPMIP4, SPMIP6, SPMIP8, SPTAN1, SPTBN1, SPTLC3, SPTSSB, SRPK2, SSBP2, SSBP3, SSNA1, SSTR5, SSX2IP, STEEP1, STIL, STK33, STK36, STKLD1, STMND1, STPG1, STPG4, STRADA, STX10, STYK1, STYXL1, SUN2, SUPT3H, SURF4, SUV39H2, SVEP1, SWT1, SYT10, TACC1, TAF4B, TAMM41, TBATA, TBC1D19, TBC1D31, TBC1D32, TBCCD1, TBCEL, TCEANC2, TCHP, TCP11L1, TCP11L2, TCTN1, TCTN2, TCTN3, TDP1, TDRD3, TDRKH, TDRP, TECR, TEKT1, TEKT2, TEKT3, TEKT4, TEX10, TEX26, TEX9, THAP1, THAP5, THAP6, THAP9, TIMM21, TM4SF1, TM4SF18, TMBIM1, TMCO1, TMED8, TMEM107, TMEM11, TMEM138, TMEM17, TMEM190, TMEM216, TMEM218, TMEM231, TMEM237, TMEM238, TMEM53, TMEM67, TMEM80, TNRC6B, TOGARAM1, TOGARAM2, TOLLIP, TPGS1, TPGS2, TRAF3, TRAF5, TRAP1, TRAPPC1, TRIM13, TRIM26, TRIM32, TRIM8, TRMT9B, TRPM2, TSC22D1, TSG101, TSGA10, TSNAXIP1, TTBK2, TTC12, TTC14, TTC16, TTC21A, TTC23, TTC23L, TTC24, TTC29, TTC34, TTC39A, TTC5, TTC6, TTC8, TTC9C, TTF2, TTK, TTLL1, TTLL10, TTLL11, TTLL13, TTLL4, TTLL5, TTLL7, TTLL9, TUBA1A, TUBA1B, TUBA1C, TUBB, TUBB2A, TUBB2B, TUBB4B, TUBE1, TUBG1, TUBGCP2, TUBGCP3, TUBGCP4, TUBGCP5, TUBGCP6, TXLNG, TXN, TYW5, UAP1L1, UBA52, UBAP2L, UBE2C, UBE2U, UBE2W, UBXN10, UBXN11, ULK4, UNC119B, USH1G, USP21, USP3, USP9X, VCP, VIM, VPS13B, VPS28, VPS33A, VPS37A, VPS39, VPS4B, VPS50, VPS53, VSTM5, VWA3A, VWA3B, WARS1, WAS, WDCP, WDPCP, WDR19, WDR20, WDR31, WDR35, WDR38, WDR47, WDR48, WDR49, WDR5, WDR53, WDR54, WDR5B, WDR7, WDR88, WDR90, WDR97, WEE2, WRAP73, XRRA1, XYLT2, YAE1, YBEY, YES1, YPEL1, YTHDF2, YWHAE, ZBBX, ZBED8L, ZBTB10, ZBTB18, ZBTB25, ZBTB26, ZBTB41, ZBTB49, ZC2HC1A, ZC2HC1C, ZC3H6, ZC3H8, ZCCHC7, ZCCHC8, ZCWPW1, ZDHHC1, ZDHHC11, ZDHHC17, ZDHHC2, ZDHHC23, ZFP1, ZFP14, ZFP2, ZFP41, ZFP64, ZKSCAN4, ZKSCAN5, ZMYM1, ZMYM6, ZMYND10, ZMYND12, ZNF100, ZNF132, ZNF133, ZNF135, ZNF138, ZNF14, ZNF140, ZNF174, ZNF175, ZNF180, ZNF182, ZNF184, ZNF200, ZNF202, ZNF222, ZNF226, ZNF236, ZNF239, ZNF248, ZNF254, ZNF264, ZNF280C, ZNF300, ZNF329, ZNF334, ZNF345, ZNF346, ZNF354C, ZNF383, ZNF391, ZNF404, ZNF407, ZNF415, ZNF420, ZNF43, ZNF445, ZNF446, ZNF451, ZNF461, ZNF462, ZNF471, ZNF473, ZNF474, ZNF484, ZNF502, ZNF507, ZNF510, ZNF518B, ZNF529, ZNF540, ZNF543, ZNF544, ZNF546, ZNF549, ZNF551, ZNF563, ZNF567, ZNF569, ZNF570, ZNF582, ZNF585A, ZNF585B, ZNF597, ZNF599, ZNF605, ZNF606, ZNF610, ZNF614, ZNF623, ZNF653, ZNF721, ZNF780B, ZNF782, ZNF79, ZNF790, ZNF821, ZNF84, ZNF846, ZNF91, ZP3, ZSCAN21, ZSCAN29, ZSCAN32, ZSWIM3, ZWILCH

Column: pnas.2106770118.sd02.xlsx-Pachyonychia_congenita-Number_of_enriched_lists_7
Genes (988): A2M, ACACA, ACADVL, ACOT8, ACOT9, ACSL4, ACTA2, ACTB, ACTC1, ACTG1, ACTN1, ACTN4, ACTR1A, ADAMTS12, ADCK2, ADD1, ADGRL2, AFAP1, AFG2A, AGRN, AHNAK, AHNAK2, AHR, AHSA1, AIFM1, AIP, AK5, AKAP13, AKAP8, AKAP8L, AKT2, ALB, ALDH18A1, ALDH1A3, ALDH1B1, ALDH3A2, ALDOA, ALG1, ALG13, AMBRA1, ANGPT2, ANKRD28, ANXA1, ANXA2, AP2B1, AP2M1, APMAP, APOL2, ARCN1, ARFGEF1, ARFGEF2, ARFGEF3, ARG1, ARHGAP1, ARHGAP10, ARHGAP26, ARHGEF17, ARHGEF18, ARHGEF2, ARL4C, ARPC1B, ASAP2, ASH1L, ASPH, ATAD3A, ATAD3B, ATG16L1, ATOSA, ATP1A1, ATP23, ATP2A2, ATP5F1A, ATP5F1B, ATP5F1C, ATP6V1G2, ATP6V1H, AZGP1, B9D1, BAG2, BAG3, BAG5, BAG6, BBS1, BBS10, BCLAF1, BIRC6, BLK, BMP1, BOD1L1, BOLA2, BPNT1, BUB3, C22orf39, CAB39, CAD, CALB1, CALCOCO2, CALD1, CALM1, CALU, CAMK2D, CAP1, CAPN1, CAPN2, CASK, CAVIN1, CC2D2A, CCAR2, CCDC191, CCDC88A, CCN1, CCN2, CCT2, CCT3, CCT4, CCT5, CCT6A, CCT7, CCT8, CCZ1B, CD2AP, CDC37, CDC42BPB, CDC42EP1, CDH2, CDIPT, CDSN, CEP170, CEP290, CFAP58, CFL1, CHD8, CHPF, CHPF2, CHST14, CIAO1, CIRBP, CKAP4, CKAP5, CKB, CKM, CKMT1A, CLGN, CLTC, CMYA5, CNTNAP3, CNTRL, COL1A1, COL1A2, COL7A1, COPA, COPB1, COPB2, COPE, COPG1, COPS2, COQ8B, CORO1C, COXFA4, CPLX1, CPT1A, CRTAP, CRYAB, CSNK2A1, CSNK2A2, CSTA, CTSB, CTSD, CTTN, CUL2, CUL4A, CUL4B, CUL5, CYP1B1, DAPK1, DAPK3, DBN1, DCAF7, DCAF8, DCD, DCTN1, DDA1, DDAH1, DDB1, DDX1, DDX17, DDX3X, DDX5, DDX6, DECR1, DECR2, DENND3, DERA, DGKA, DHCR24, DHX15, DHX9, DLG1, DLG5, DLL4, DMAC2, DNAAF10, DNAH2, DNAH5, DNAJA1, DNAJA2, DNAJA3, DNAJB1, DNAJB11, DNAJB12, DNAJB4, DNAJB6, DNAJC10, DNAJC16, DNAJC3, DNAJC7, DNM1, DOCK6, DOCK7, DPM1, DPP9, DPYSL2, DPYSL3, DRC4, DSC1, DSCC1, DSG1, DSG4, DSP, DST, DTD1, DUOX1, DYNC1H1, DYNC1I2, DYNC1LI1, DYNC1LI2, DYNLL1, DYNLL2, DYSF, ECH1, EDIL3, EEF1A1, EEF1G, EEF2, EFEMP1, EGLN1, EIF2S3, EIF3A, EIF3B, EIF3C, EIF3D, EIF3E, EIF3F, EIF3I, EIF3L, EIF3M, EIF4A1, EIF4B, EIF4ENIF1, EIF4G1, EIF4G2, EIF5A, EIF5B, ELOB, ELOC, ELP1, ELP2, ELP3, EMD, ENO1, ENO3, ENTR1, EPHX4, EPRS1, ERAL1, ERC1, ERC2, ERCC3, ESYT2, EWSR1, EXOC1, EXOC4, EZR, FAM120A, FAM184B, FAM90A1, FAR1, FASN, FBN1, FBXO2, FDFT1, FECH, FGD5, FGF2, FH, FHL2, FIBCD1, FKBP4, FKBP8, FLG, FLG2, FLII, FLNA, FLNB, FLNC, FLOT1, FMNL3, FN1, FRMD4A, FSCN1, FTH1, FTL, FUS, FXR1, FYCO1, G3BP1, G3BP2, GALNT10, GANAB, GAPDH, GAPVD1, GAS6, GBF1, GCDH, GCN1, GDI1, GDI2, GEMIN2, GEMIN4, GFPT1, GGT7, GIGYF2, GIMAP8, GLG1, GLUD1, GNAI1, GNAS, GOLGA4, GPC1, GPC4, GPR143, GPS1, GPX8, GSN, GSTM1, GSTZ1, GUK1, H2AC1, H2AC11, H2BC14, H4C1, HACL2, HADHA, HADHB, HAX1, HBA1, HDAC1, HDAC2, HDLBP, HELQ, HERC4, HGH1, HIP1R, HIRIP3, HK1, HLA-A, HMCN1, HNRNPA1, HNRNPA1L2, HNRNPA2B1, HNRNPD, HNRNPF, HNRNPH1, HNRNPH2, HNRNPK, HNRNPM, HNRNPU, HNRNPUL1, HOOK3, HPS6, HRG, HRNR, HSD17B12, HSD17B4, HSP90AA1, HSP90AB1, HSP90B1, HSPA1A, HSPA1B, HSPA5, HSPA6, HSPA8, HSPA9, HSPB1, HSPBP1, HSPD1, HSPG2, HSPH1, HUWE1, IARS1, IFT122, IFT140, IFT172, IFT43, IFT56, IFTAP, IGBP1, IGF2BP3, IGF2R, IGLL5, IKBIP, ILF3, IMPDH1, IMPDH2, INTS11, IPO13, IPO5, IQCB1, IQGAP1, IQGAP2, IQGAP3, ISG15, ITGA11, ITGA3, ITM2B, JUP, KANK2, KCMF1, KHDRBS1, KIF13A, KIF14, KIF2A, KIF2B, KIF5B, KIF7, KLHDC3, KPLCE, KPRP, KRT1, KRT10, KRT13, KRT14, KRT15, KRT16, KRT17, KRT18, KRT19, KRT2, KRT23, KRT35, KRT4, KRT5, KRT6A, KRT6B, KRT6C, KRT7, KRT72, KRT73, KRT74, KRT75, KRT76, KRT77, KRT78, KRT79, KRT8, KRT80, KRT81, KRT82, KRT83, KRT84, KRT9, KTN1, LANCL1, LCA5, LDHA, LDHAL6A, LDHB, LETM1, LGALS3BP, LIMA1, LLGL1, LMF2, LMNA, LMO7, LOX, LOXL1, LOXL2, LPCAT1, LPCAT2, LPIN3, LRP1, LRPPRC, LRRC15, LRRC59, LRRCC1, LRRIQ1, LRRIQ4, LSM14A, LTN1, LUZP1, LYPLAL1, MACF1, MAD2L1, MAG, MAGED1, MAGED2, MAN1B1, MAP1A, MAP1B, MAP4, MAPKAP1, MAPRE1, MARCKS, MAST1, MBIP, MCM3, MCM7, MDH1, MEST, MFGE8, MGRN1, MIB2, MKI67, MKS1, MLF2, MLIP, MLST8, MMP14, MMS19, MOGS, MON2, MROH1, MRPL43, MSH6, MSN, MTHFD1, MTM1, MTO1, MTOR, MYH10, MYH11, MYH15, MYH9, MYL12A, MYL12B, MYO10, MYO15A, MYO1B, MYO1C, MYO5A, MYO5C, MYOF, NACC1, NAP1L1, NAP1L4, NAV1, NBAS, NCSTN, NDUFS2, NDUFS3, NEDD8, NEFM, NEK10, NEK9, NIPSNAP1, NIPSNAP2, NME2, NONO, NOTCH1, NPHP1, NPHP4, NPRL3, NQO1, NR2F1, NT5DC2, NUB1, NUCLEOLIN, NUDC, NUDT3, NUMA1, NUMB, NUMBL, NUP107, NUP188, NUP93, NVL, NXF1, ORC5, OSBPL8, OXCT1, OXSR1, P3H3, P3H4, P4HA1, P4HA2, P4HB, PAFAH1B1, PANK4, PBXIP1, PCBP1, PCBP2, PCLO, PCMTD1, PCNA, PCP4, PCP4L1, PDCD4, PDE8B, PDGFC, PDHB, PDIA6, PDLIM7, PDPR, PDZD2, PEA15, PEBP1, PELO, PFAS, PFDN2, PFKL, PFKM, PFKP, PGAM1, PGD, PGK1, PHB2, PHGDH, PHKB, PHLDA2, PHLDB1, PIGT, PIH1D1, PIP, PISD, PKM, PKP1, PKP2, PKP4, PLAT, PLCG1, PLEC, PLEKHA5, PLOD1, PLVAP, PML, PNKD, PNPLA6, POLDIP3, POLG, POLR1A, POLR2A, POLR2B, POLR2C, POLR2E, PON1, PON2, PPFIBP1, PPOX, PPP1CA, PPP1R12A, PPP1R13L, PPP1R18, PPP2CA, PPP2R1A, PPP3R1, PPP5C, PPP6C, PPP6R1, PPP6R2, PPP6R3, PRDX1, PRKAA1, PRKACA, PRKAG1, PRKCD, PRKCSH, PRKDC, PRMT5, PRPF31, PRPF8, PRPS1L1, PRPSAP1, PRRC2B, PRSS1, PRSS3, PRSS33, PSAT1, PSMA1, PSMA2, PSMA3, PSMA4, PSMA5, PSMA6, PSMA7, PSMB1, PSMB2, PSMB3, PSMB4, PSMB5, PSMB6, PSMB7, PSMC1, PSMC2, PSMC4, PSMC5, PSMC6, PSMD2, PSMD3, PSPC1, PTPDC1, PTPMT1, PTPN11, PTPN13, PTPN14, PXDN, PYCR1, PYCR2, PYGB, PYROXD2, QDPR, QSOX1, RAB14, RAB1A, RAB35, RAB3C, RACK1, RAF1, RAI14, RARS2, RBBP4, RBFOX1, RBFOX2, RBM14, RBMS1, RCN1, RCN2, RER1, RFC3, RFC5, RICTOR, RINT1, RNH1, RNMT, RO60, RPA1, RPA2, RPAP3, RPGRIP1L, RPL11, RPL23, RPLP0, RPS10, RPS18, RPS27A, RPS27L, RPS3, RPSA, RRBP1, RRP12, RTCB, RTN4, RTRAF, RUVBL1, RUVBL2, SACM1L, SALL1, SAMHD1, SAR1A, SARS2, SART3, SCAPER, SCCPDH, SCO2, SDC2, SDC4, SDF2, SDF4, SEC13, SEC16A, SEC22B, SEC61A1, SEMA3C, SENP1, SEPTIN11, SEPTIN7, SEPTIN9, SERPINB12, SERPINE2, SERPINH1, SF3B3, SF3B4, SFN, SFPQ, SFRP1, SGPL1, SH3BGRL2, SH3BP4, SH3KBP1, SHQ1, SHROOM1, SIPA1L1, SKP1, SLAIN2, SLC16A8, SLC25A22, SLC25A3, SLC25A5, SLC25A6, SLFN5, SMC2, SMG1, SMN1, SMPD2, SMTN, SND1, SNRNP200, SNRNP70, SNRPF, SNTB2, SNX13, SNX18, SNX9, SON, SORT1, SPARC, SPTAN1, SPTB, SPTBN1, SPTLC1, SQOR, SQSTM1, SRRT, SSR4, ST13, ST3GAL5, STAT1, STK38, STK4, STX12, STXBP1, SUCLA2, SUGT1, SUPT5H, SUPT6H, SV2A, SVOPL, SYN2, SYNCRIP, SYNE1, SYNE2, TAF1, TAOK1, TARDBP, TARS1, TARS2, TBC1D15, TBC1D17, TBC1D2B, TBC1D7, TCAF1, TCOF1, TCP1, TCP11L1, TCTN1, TCTN3, TELO2, TEX264, TFB2M, TFRC, TGFB1, TGFB2, TGM2, THBS1, THBS3, THRAP3, TIMM50, TJP1, TLN1, TLR9, TMEM109, TMEM17, TMPRSS12, TMX3, TNIP1, TNS1, TOR4A, TPI1, TPM1, TPP1, TRAP1, TRIM21, TRIM28, TRIM32, TRIM34, TRIOBP, TRIP13, TRMT44, TRO, TSC2, TSLIG3A, TSLIG3B, TTBK1, TTC21B, TTC27, TTC28, TTN, TUBA1A, TUBA1B, TUBA1C, TUBA4A, TUBB, TUBB2A, TUBB3, TUBB4A, TUBB4B, TUBB6, TUBB8, TUBG1, TUBG2, TUBGCP2, TUBGCP3, TUFM, TULP1, TULP2, TULP3, TULP4, TWF2, UBA52, UBAP2L, UBC, UBE2D2, UBE2K, UBE2V1, UBE3A, UBE3B, UBR2, UBR4, UBR5, UBXN4, UCHL1, UGGT1, UGGT2, UMPS, UNC45A, UQCRC2, URI1, USP31, USP7, USP9X, USP9Y, UTRN, UXT, VAC14, VAMP2, VARS1, VASP, VBP1, VCAN, VEPH1, VIM, VPS13C, VPS13D, VPS4A, VSIG8, VWA8, WDHD1, WDR19, WDR20, WDR35, WDR37, WDR44, WDR48, WDR6, WDR77, WDTC1, XPNPEP3, XPO1, XPOT, XRN2, YBX1, YBX3, YTHDF2, YWHAB, YWHAZ, YY1AP1, ZBTB41, ZNF100, ZW10
